Paper: PMC13123868
Gene lists read by software from the paper's tables and supplementary files (Rummagene). Names were converted to human gene symbols, whatever the organism studied; row order is not kept.

Column: pnas.2524626123.sapp.pdf-8-Target
Genes (22): BATF, BCL6, CD27, CD274, CD28, CD38, CD69, CD8A, CXCR3, CXCR5, EOMES, FAS, HAVCR2, HNF1A, ID2, ID3, IL7R, IRF4, KLRG1, SELL, TBX21, TIGIT

Column: pnas.2524626123.sapp.pdf-9-Target
Genes (21): ACADM, CD69, CD8A, CPT1A, CS, ENTPD1, G6PD, GAPDH, GLS, HIF1A, HK2, HNF1A, IDH1, IRF4, KEAP1, LDHA, NRF1, PFKFB4, PTPRC, SLC2A1, VDAC1
